Source: Rummagene, which extracts columns of genes from supplementary tables. Genes are given as human symbols even where the study used another organism, and not in the table's order.

Genes (14): IL17A, IL1A, TGFB1, IL10, IL2, IL1B, IL17F, IL15, IL33, TNF, IL1RN, IL6, IL12B, IL27
Column: v319.xml-Table_3-Gene

Paper: PMC11096082
